Source: Rummagene, which extracts columns of genes from supplementary tables. Genes are given as human symbols even where the study used another organism, and not in the table's order.

Genes (34): ABL2, ADAMTS13, ATP6V0B, BCL10, CSPG4, DEFA3, FGF12, GJD2, H2BC11, KMT2B, LAMTOR5, LTF, LYZ, MCM8, MYLK, NCF4, NDUFA12, NEO1, NKX6-2, NLRP3, OR1K1, PHF21A, PIK3CD, PLEKHA7, RAPGEF1, S100A12, SCN2B, SMTN, SOD1, SPART, TESK2, TLN2, TLR4, VPS13A
Column: 1479-5876-12-96-S5.xls-Interaction_with_cells_and_orga-Primary_gene_name
Caption: would be consistent with a response to viral infection (Figure 3 and Additional file **5**)  Additional file 5Full list of proteins up-regulated in CHIKF patients identified by STRAP analysis as being involved with “Interaction with cells and organisms” (tab 1), “Response to stimulus” (tab 2) and “Immune system” (tab 3)  Click here for file

Genes (28): BCL10, BRAF, CXCR1, ERCC4, GATM, ITPR2, KCNMB4, LYZ, NDRG4, NDUFA12, NDUFS2, NFX1, NLRP3, PAK1, PCK1, PIK3CD, PLAT, PLCL1, PRKDC, RAD54L, S100A12, SCN2B, SGK2, SKIL, SLC2A1, SOD1, TNIP3, VPS13A
Column: 1479-5876-12-96-S5.xls-Response_to_stimulus-Primary_gene_name

Genes (12): BCL10, DEFA3, ENPP2, ITPR2, LTF, MAPK10, NCF4, NLRP3, PAK1, PIK3CD, S100A12, TLR4
Column: 1479-5876-12-96-S5.xls-Immune_system-Primary_gene_name

Paper: PMC4022080
